Paper: PMC9213456
Source: Rummagene, which extracts columns of genes from supplementary tables. Genes are given as human symbols even where the study used another organism, and not in the table's order.

Column: 41467_2022_31138_MOESM8_ESM.txt--Unnamed_0; 41467_2022_31138_MOESM4_ESM.txt--gene; 41467_2022_31138_MOESM17_ESM.txt--gene
Caption: GeneReg: This file (Supplementary Data **5**)  Supplementary Data 5
Genes (140): BFAR PIK3CG CDKN1A GSK3B PARP1 AKT1 PDGFRB E2F1 BID TNFSF10 XIAP CCND2 E2F2 CASP7 CBL RPTOR IGF1R ATR INSR INS PDPK1 EIF4E PPM1D PRKCD RICTOR MYC RAF1 CASP9 IRS2 RASGRP3 MTOR BCL2L11 EGF FGFR1 MET MSH6 PIK3R3 CDKN1B BCL2L1 SKP2 PEBP1 CYCS ERBB2 HRAS JUN IRS1 CDKN2A FGFR2 PIK3CD MAP2K2 CDK1 RASGRP1 KRAS DUSP6 ATM MAPK3 BBC3 PIK3CA MGMT CCNB1 PMAIP1 CDC25C BCL2 RPS6KB1 IGF2 MDM2 TNFRSF10A MCL1 PTEN FOS CASP8 CCND1 E2F3 TSC1 PIK3R2 CDK2 CASP10 BRCA2 CCNE2 FOXO3 PDGFB CDK4 RPS6KA4 RPS6KA1 ERBB4 PRKCG NRG1 BRAF PIK3R4 EIF4EBP1 BAD PIK3C2A CASP3 FGF2 CDC25B CHEK1 SOS1 DUSP1 ERBB3 NF1 CASP6 HGF MAP2K1 TSC2 TP53 CFLAR PLCG1 CDC20 SPRY2 DIABLO CCNA2 PIK3R1 WEE1 PRKCB CCND3 FGF1 CTNNB1 MAPK1 CDH1 BAX RPS6KB2 CCNE1 RPS6KA3 PIK3CB RHEB MDM4 RB1 TNFRSF10B IGF1 PLCG2 GRB2 EGFR CDC25A CDK6 NRAS RPS6KA2 PDGFRA APAF1 PRKCA AKT2

Column: 41467_2022_31138_MOESM23_ESM.txt--Unnamed_0
Caption: 34 new species, 8 corresponding genes, and ~70 reactions (Fig. 4b) based on the Yamada**20**  Supplementary Data 20
Genes (146): CCNB1 ERBB4 PIK3CB AKT1 PLCG1 BCL2L1 MTOR INS PTEN DUSP1 PIK3CA PDGFB TSC1 RICTOR CASP8 CASP10 PEBP1 BFAR MAPK1 NRG1 EGFR CCNE2 MAP2K1 CHEK1 CASP7 CCND1 PARP1 IGF2 IGF1R RPS6KA2 PIK3CD MCL1 FGF1 FGFR2 EIF4E TSC2 EGF PIK3R3 TNFRSF10B SOCS1 NF1 FGFR1 INSR MGMT CDC25A RASGRP3 IGF1 BCL2L11 BAD ATR CASP3 DUSP6 RHEB MET ERBB2 CDKN1B RASGRP1 PRKCD RPS6KB2 TNFRSF10A NRAS SOS1 APAF1 CCND2 PMAIP1 RPS6KA3 CASP9 ATM PIK3C2A PRKCB CDK6 CDK1 CDH1 RPS6KB1 CCNE1 CDC25B FGF2 PPM1D PLCG2 PDGFRB HGF SKP2 PIK3CG RPTOR CBL WEE1 BAX PTPN11 TNFSF10 CYCS ERBB3 CFLAR XIAP PRKCA E2F1 MAP2K2 MYC CDC20 E2F3 MAPK3 STAT1 CCND3 CDK4 FOXO3 IRS2 CASP6 CDKN1A IFNG RB1 BID CTNNB1 RPS6KA1 HRAS FOS PIK3R2 PIK3R4 IFNGR2 E2F2 KRAS BBC3 MSH6 TP53 PDGFRA GRB2 BRCA2 MDM4 PDPK1 PRKCG RAF1 CCNA2 JUN IRS1 BCL2 PIK3R1 SPRY2 CDC25C RPS6KA4 AKT2 MDM2 GSK3B EIF4EBP1 DIABLO CDKN2A PPP4C CDK2 BRAF

Column: 41467_2022_31138_MOESM21_ESM.txt--Step1_mrna
Caption: first updated the OmicsData input file (Supplementary Data 1) using U87 mRNAseq data from Bouhaddou20**18**  Supplementary Data 18
Genes (17): CHEK1 CDC20 CDC25C CCNE2 E2F1 CCNE1 E2F3 E2F2 CCNA2 CDH1 SKP2 CCNB1 WEE1 CDC25B CDC25A CDKN1B RB1

Column: 41467_2022_31138_MOESM22_ESM.txt--Unnamed_5
Caption: input file using steady-state values for U87 cells from the Bouhaddou2018 model (Supplementary Data **19**)  Supplementary Data 19
Genes (58): IRS1 PARP1 BCL2L1 PDPK1 INSR CCND3 FGF2 PLCG1 NRAS CASP10 MDM2 AKT2 ITPKC CFLAR BID PIK3CA PDGFRA PIK3R3 EGFR TSC2 RPS6KA2 MET ERBB3 DUSP1 RASGRP3 HRAS PDGFRB ERBB2 MAPK3 PRKCG FGFR1 PRKCB CDKN1A IGF2 NRG1 BAD MAP2K1 XIAP PIK3C2A E2F3 MTOR RPS6KA3 CASP6 PIK3CG CDK2 BCL2L11 E2F2 DUSP6 TNFRSF10B MCL1 PRKCA IGF1R CASP3 CDKN1B ERBB4 CASP8 GRB2 MAPK1

Column: 41467_2022_31138_MOESM22_ESM.txt--Unnamed_6
Caption: input file using steady-state values for U87 cells from the Bouhaddou2018 model (Supplementary Data **19**)  Supplementary Data 19
Genes (44): IRS2 RAF1 PLCG2 BBC3 PIK3R4 MAPK3 ERBB4 BAD FGFR2 MAP2K2 CDK4 PDGFRB BRAF ERBB2 SOS1 RPS6KA3 KRAS MCL1 PRKCG CASP10 PLCG1 PRKCB PIK3CA PMAIP1 MAPK6 NRG1 BCL2L11 FGFR1 IGF2R CDKN1B CDKN1A GRB2 RPS6KA4 ERBB3 PRKCD RASGRP1 IRS1 NF1 CASP7 E2F3 PIK3CD IGF1R PIK3C2A PIK3CB

Column: 41467_2022_31138_MOESM22_ESM.txt--Unnamed_7
Caption: input file using steady-state values for U87 cells from the Bouhaddou2018 model (Supplementary Data **19**)  Supplementary Data 19
Genes (26): PRKCD BRAF PIK3CG PLCG1 ERBB3 PIK3C2A CDKN1A MAPK4 SOS1 FGFR2 NRAS PRKCG HRAS GRB2 PLCG2 RASGRP3 RPS6KA4 PIK3R1 DUSP1 ERBB4 CDK6 MAPK1 IRS2 PIK3CB IRS1 PIK3CA

Column: 41467_2022_31138_MOESM22_ESM.txt--Unnamed_8
Caption: input file using steady-state values for U87 cells from the Bouhaddou2018 model (Supplementary Data **19**)  Supplementary Data 19
Genes (16): PLCG2 PIK3CG KRAS RAF1 BRAF NF1 NRAS SOS1 PIK3CD MAPK7 IRS2 PRKCD CDKN1B PIK3R2 MAPK3 PIK3CB

Column: 41467_2022_31138_MOESM22_ESM.txt--Unnamed_9
Caption: input file using steady-state values for U87 cells from the Bouhaddou2018 model (Supplementary Data **19**)  Supplementary Data 19
Genes (9): PIK3R1 NRAS HRAS PIK3R3 KRAS PIK3CG MAPK12 RAF1 PIK3CD

Column: 41467_2022_31138_MOESM22_ESM.txt--Unnamed_10
Caption: input file using steady-state values for U87 cells from the Bouhaddou2018 model (Supplementary Data **19**)  Supplementary Data 19
Genes (8): KRAS MAPK15 PIK3CD HRAS PIK3R4 BRAF PIK3R1 PIK3R2

Column: 41467_2022_31138_MOESM22_ESM.txt--Unnamed_11
Caption: input file using steady-state values for U87 cells from the Bouhaddou2018 model (Supplementary Data **19**)  Supplementary Data 19
Genes (5): PIK3R3 MTOR PIK3R2 HRAS PIK3R1
